Gene lists read by software from the paper's tables and supplementary files (Rummagene). Names were converted to human gene symbols, whatever the organism studied; row order is not kept.

Genes (24): OR2J2 NSUN4 OR12D2 KNL1 CGREF1 LRRC41 STON1-GTF2A1L ANO4 POM121L2 TMEM214 ZSCAN31 BHLHE22 ABHD1 PREB TSNARE1 OR5V1 ZNF106 ZSCAN12 ZKSCAN4 H1-4 H2BC13 PGBD1 KHK ZKSCAN3
Column: 41398_2018_236_MOESM24_ESM.docx-0-Gene
Caption: significance highlighted a number of missense variants with potentially moderate impact on genes (Table S**17**)  Supplementary Table 17

Genes (12): INSYN1 NFAT5 FOXP2 SOX5 CASP12 CYP7B1 KHK CADM2 AKT3 POM121L2 OR14J1 SOX2
Column: 41398_2018_236_MOESM10_ESM.docx-0-Closest_Gene
Caption: British participants identified 1162 genome-wide significant SNPs at 10 loci (Fig. 2a and Table S**3**)  Supplementary Table 3

Paper: PMC6123450
